Paper: PMC7477296
Gene lists read by software from the paper's tables and supplementary files (Rummagene). Names were converted to human gene symbols, whatever the organism studied; row order is not kept.

Column: fcell-08-00835.nxml--Human
Caption: to PTS1 (Table 3), although some matrix proteins do not have a PTS1 motif (**Table 4**)  Drosophila peroxisome matrix enzymes without a PTS1 motifACAA1ACAD11ACOX2ACSL1ACSL3/4DECR2DRS7BEPHX2HMGCLHMGCRIDI1/2IDH1LONPMARF1NUDT7PAOXPHYHPMVKPRDX1PRDX5/PMP20XDHACSF3NUDT19MUL1MVKNOS2SERHL/SEHL2SOD2
Genes (22): ACAA1 ACAD11 ACOX2 ACSF3 ACSL1 DECR2 EPHX2 HMGCL HMGCR IDH1 MARF1 MUL1 MVK NOS2 NUDT19 NUDT7 PAOX PHYH PMVK PRDX1 SOD2 XDH
